Gene lists read by software from the paper's tables and supplementary files (Rummagene). Names were converted to human gene symbols, whatever the organism studied; row order is not kept.

Genes (1655): A2M, ABHD14B, ABL2, ABR, ACP1, ACTB, ACTG1, ADAM12, ADAM17, ADAR, ADH5, ADI1, ADIRF, ADM, AEBP1, AFF4, AFMID, AGO2, AGPAT2, AGTRAP, AHCY, AHI1, AHNAK, AKAP12, AKAP9, ALG5, ALKBH7, AMFR, ANAPC11, ANAPC16, ANKRD10, ANKRD11, ANKRD12, ANKRD28, ANKRD40, ANKRD44, ANP32B, ANP32E, ANXA1, ANXA2, ANXA5, AP1S2, AP2M1, AP2S1, APEX1, APH1A, APLP2, APOBEC3C, APOBEC3G, APOC1, APOE, APOL2, APOL6, APRT, ARGLU1, ARHGAP24, ARID1B, ARID5B, ARIH1, ARL2, ARL6IP1, ARL6IP4, ARL6IP5, ARLN, ARPC1A, ARPC1B, ARPC2, ARPC3, ARPC4, ASAH1, ASAP1, ASF1B, ASH1L, ASPH, ASPM, ATAD2, ATF3, ATF4, ATF6B, ATG4B, ATM, ATOX1, ATP1A1, ATP1B1, ATP5F1A, ATP5F1B, ATP5F1C, ATP5F1D, ATP5F1E, ATP5IF1, ATP5MC1, ATP5MC2, ATP5MC3, ATP5MF, ATP5MG, ATP5MJ, ATP5MK, ATP5PB, ATP5PD, ATP5PF, ATP5PO, ATP6V0A1, ATP6V0B, ATP6V0E1, ATP6V1F, ATP6V1G1, ATRAID, ATRX, ATXN2, AURKA, AURKAIP1, AURKB, B2M, B4GALT1, BACH1, BAIAP2, BAIAP2L2, BANF1, BATF2, BAX, BBLN, BCAP31, BCL7C, BEX3, BFAR, BIRC5, BIRC7, BLOC1S1, BLVRB, BNC2, BNIP3, BOLA3, BRCA1, BRD2, BRI3, BRK1, BSG, BST2, BTBD10, BTF3, BTF3L4, BTG1, BTG2, BTN3A2, BUB3, C11orf58, C11orf96, C12orf57, C19orf12, C19orf53, C1QA, C1QB, C1QBP, C1R, C1S, C1orf56, C21orf58, C6orf62, CABLES1, CACYBP, CADM1, CALD1, CALM1, CALM2, CALM3, CALR, CAMLG, CAPN3, CAPS, CAPZA1, CARHSP1, CAV1, CAVIN3, CBR1, CBR3, CBX5, CBX6, CCDC14, CCDC167, CCDC34, CCN1, CCNB1, CCNB2, CCNG1, CCNI, CCNL1, CCNL2, CCT3, CCT4, CCT5, CCT7, CCT8, CD164, CD44, CD47, CD55, CD59, CD63, CD74, CD79B, CD81, CD9, CD99, CDC20, CDC25B, CDC42, CDC42SE1, CDCA3, CDCA4, CDCA5, CDH1, CDH19, CDK1, CDK13, CDK2, CDK4, CDK5RAP3, CDKN1A, CDKN1C, CDKN3, CEBPB, CEBPD, CEMIP, CENPE, CENPF, CENPH, CENPK, CENPM, CENPN, CENPU, CENPW, CENPX, CEP72, CFL1, CHCHD1, CHCHD10, CHCHD2, CHCHD3, CHCHD5, CHCHD6, CHD9, CHID1, CHMP2A, CHMP5, CHP1, CHURC1, CIMAP1B, CIRBP, CISD1, CISD2, CISD3, CITED1, CKAP2, CKB, CKLF, CKS1B, CKS2, CLCN7, CLEC11A, CLIC1, CLK1, CLNS1A, CLPP, CLSPN, CLTA, CMC2, CMPK2, CNBP, CNIH1, CNIH4, CNOT9, CNP, CNPY2, COA3, COA4, COL6A2, COMMD4, COMMD6, COMT, COPE, COPS5, COPS9, COPZ1, COX14, COX4I1, COX5A, COX5B, COX6A1, COX6B1, COX6C, COX7A2, COX7A2L, COX7B, COX7C, COX8A, COXFA4, CPEB2, CPEB4, CRTAC1, CRYAB, CRYL1, CSAD, CSE1L, CSKMT, CSNK1E, CSNK2B, CSRP1, CST3, CSTB, CTHRC1, CTNNB1, CTSC, CTSD, CTSF, CTSK, CTSL, CTTN, CUTA, CWC15, CXCR4, CYB5R1, CYBA, CYC1, CYCS, CYGB, CYSTM1, DAB2, DAD1, DBI, DCAKD, DCT, DCTN3, DDB1, DDIT3, DDIT4, DDOST, DDRGK1, DDT, DDX17, DDX39A, DDX3X, DDX5, DDX60, DDX60L, DECR1, DEK, DEPP1, DGCR6L, DHFR, DHRS7, DHX58, DMAC1, DNAJA1, DNAJA4, DNAJB1, DNAJB4, DNAJC4, DNAJC8, DNAJC9, DNMT1, DNPH1, DOCK7, DOK5, DSTN, DTYMK, DUSP1, DUT, DYNC1H1, DYNC2I2, DYNLL1, DYNLT1, EBP, ECH1, ECHS1, ECM1, EDF1, EDNRB, EEF1A1, EEF1B2, EEF1D, EEF1G, EEF2, EFHC1, EFHD1, EGR1, EGR2, EGR3, EHD4, EI24, EID1, EIF1, EIF1AY, EIF1B, EIF2A, EIF2AK2, EIF2S2, EIF2S3, EIF3B, EIF3D, EIF3E, EIF3F, EIF3G, EIF3H, EIF3I, EIF3K, EIF3L, EIF3M, EIF4A2, EIF4B, EIF4EBP1, EIF5, EIF5A, EIF5AL1, EIF6, ELOB, ELOC, EMC4, EMC6, EMC7, EMC9, EMP1, EMP3, ENO1, ENPP2, ENSA, EPS15, EPSTI1, ERGIC3, ERH, ERP29, ESD, ESF1, ETFB, ETHE1, ETV7, EWSR1, EXOC3, EXOSC4, EZH2, FABP5, FAM133B, FAM162A, FAM174C, FAM20A, FAM53B, FAM53C, FARP1, FASTKD2, FAU, FBL, FBXO32, FBXO6, FDFT1, FDPS, FEN1, FIBP, FIS1, FKBP11, FKBP1A, FKBP2, FKBP3, FLNA, FMN2, FN1, FNBP4, FNIP1, FNIP2, FOS, FOSB, FOXM1, FTH1, FTL, FUNDC2, FUS, FXYD5, GABARAP, GABARAPL2, GADD45B, GADD45GIP1, GAPDH, GAPDHS, GBP1, GCNT2, GDF15, GDI2, GEM, GET3, GFUS, GGA1, GGCT, GGH, GHITM, GIGYF1, GINS2, GLMP, GLO1, GLS, GLUL, GMNN, GMPR, GNAS, GNG11, GNG5, GOLGB1, GOLIM4, GPAA1, GPATCH2L, GPATCH8, GPBP1, GPNMB, GPR137B, GPR143, GPX3, GPX4, GRHPR, GSN, GSTA3, GSTA4, GSTO1, GSTP1, GTF2A2, GTF2I, GTF3A, GTSE1, GUK1, GULP1, GYPC, H2AC25, H2AC6, H2AJ, H2AZ1, H2AZ2, H2BC5, H3-3A, H4C3, HACD1, HADH, HAX1, HBP1, HELLS, HELZ2, HERC4, HERC5, HERC6, HERPUD1, HES1, HES6, HEXIM1, HIBCH, HIGD2A, HINT1, HINT2, HIPK2, HLA-A, HLA-B, HLA-C, HLA-DPA1, HLA-DPB1, HLA-DRA, HLA-DRB1, HLA-E, HLA-F, HMGA1, HMGB1, HMGB2, HMGB3, HMGN1, HMGN2, HMGN3, HMMR, HNRNPA1, HNRNPA1L3, HNRNPA2B1, HNRNPA3, HNRNPAB, HNRNPH1, HNRNPL, HNRNPR, HNRNPU, HOOK2, HP1BP3, HPGD, HPS4, HRH2, HSBP1, HSD17B11, HSD17B14, HSF4, HSP90AA1, HSP90AB1, HSP90B1, HSPA1A, HSPA1B, HSPA4, HSPA5, HSPA8, HSPB1, HSPB2, HSPD1, HSPE1, HSPH1, HTN1, HTN3, HTR2B, HYCC1, IAH1, ID2, ID3, IDH2, IDH3G, IER2, IER3, IER3IP1, IER5, IFI16, IFI27, IFI27L2, IFI35, IFI44, IFI44L, IFI6, IFIH1, IFIT1, IFIT2, IFIT3, IFIT5, IFITM1, IFITM2, IFITM3, IFRD1, IFT25, IGBP1, IGF2BP2, IGFBP7, IKBIP, IL17RC, IL33, ILF2, IMP3, IMPDH2, INSR, INTS6, IQCK, IRF1, IRF2BPL, IRF4, IRF7, IRF9, IRS2, ISCU, ISG15, ISG20, ISOC2, ITGB1, ITGB1BP1, ITGB3BP, ITM2B, ITM2C, ITPKB, ITPR2, JAGN1, JCHAIN, JPT1, JTB, JUN, JUNB, JUND, KANSL1, KAT2A, KCNJ13, KDELR1, KGD4, KHDC4, KIDINS220, KIF20B, KIF22, KIF4A, KIFC1, KIT, KLF10, KLF2, KLF4, KLF6, KLHL21, KNL1, KPNA2, KPNB1, LAGE3, LAMB2, LAMP1, LAMTOR1, LAMTOR2, LAMTOR4, LAMTOR5, LAP3, LAPTM4A, LAPTM4B, LDAF1, LDHA, LDHB, LEPROT, LETM1, LETMD1, LGALS1, LGALS3, LGALS3BP, LGMN, LIMA1, LMAN2, LMNA, LONP2, LPIN1, LRMDA, LRPAP1, LRRC75A, LSM2, LSM3, LSM4, LSM5, LSM7, LSM8, LTAP1, LUC7L3, LY6E, LY96, LYRM4, LYZ, LZTS1, MACROH2A1, MAD2L1, MAF1, MAFF, MAL, MALSU1, MARCKSL1, MARK3, MAT2A, MAX, MCL1, MCM3, MCM4, MCM5, MCM6, MCM7, MCRIP1, MCTS1, MDH1, MDH2, MDK, MDM4, MEA1, MET, METTL9, MFGE8, MFSD12, MGAT1, MGST1, MGST3, MIA, MICOS10, MICOS13, MIDN, MIF, MITF, MKI67, MKNK2, MLANA, MLPH, MLXIP, MMADHC, MMP14, MMP2, MND1, MORF4L1, MPG, MPHOSPH8, MRFAP1, MRPL11, MRPL12, MRPL13, MRPL14, MRPL15, MRPL20, MRPL21, MRPL33, MRPL36, MRPL37, MRPL40, MRPL41, MRPL44, MRPL45, MRPL51, MRPL52, MRPL54, MRPL57, MRPS11, MRPS12, MRPS15, MRPS16, MRPS18B, MRPS18C, MRPS33, MRPS34, MRPS6, MSI2, MT-ATP6, MT-ATP8, MT-CO1, MT-CO2, MT-CO3, MT-CYB, MT-ND1, MT-ND2, MT-ND3, MT-ND4, MT-ND4L, MT-ND5, MT-ND6, MT1E, MT1X, MT2A, MTCH2, MTDH, MTSS1, MX1, MXI1, MYADM, MYC, MYDGF, MYL12A, MYL12B, MYL6, MYL6B, MYL9, MYLIP, MYO10, MYO5A, MYO9B, MZT1, MZT2A, MZT2B, N4BP2L2, NAA10, NAA38, NABP1, NACA, NAMPT, NAP1L1, NAPA, NASP, NAXE, NBL1, NCAPG, NDRG1, NDUFA1, NDUFA10, NDUFA11, NDUFA12, NDUFA13, NDUFA2, NDUFA6, NDUFA8, NDUFAB1, NDUFAF8, NDUFB1, NDUFB10, NDUFB11, NDUFB2, NDUFB3, NDUFB4, NDUFB5, NDUFB6, NDUFB7, NDUFB8, NDUFB9, NDUFC2, NDUFS3, NDUFS4, NDUFS5, NDUFS6, NDUFS7, NDUFS8, NDUFV1, NDUFV2, NEDD8, NEMF, NENF, NEU1, NF1, NFAT5, NFKBIA, NFKBIL1, NFKBIZ, NFU1, NHLRC3, NHP2, NICOL1, NINJ1, NKTR, NME1, NME4, NMI, NNT, NOB1, NOC2L, NOL7, NOP10, NOP53, NPC2, NPM1, NPM3, NQO1, NR4A1, NR4A3, NRBP2, NRN1, NSA2, NSD2, NSG1, NSMCE1, NT5C3A, NUB1, NUCB2, NUCKS1, NUCLEOLIN, NUDC, NUDCD2, NUDT1, NUDT2, NUF2, NUFIP2, NUMA1, NUPR1, NUSAP1, NUTF2, NXF1, OAS1, OAS2, OAS3, OASL, OAZ1, ODF2L, OGA, OGFR, OGT, OPTN, ORC6, OST4, OSTC, P2RX7, P4HB, PA2G4, PABPC1, PABPC4, PABPN1, PAG1, PAICS, PAIP2, PAQR7, PARK7, PARP1, PARP10, PARP14, PARP9, PAX3, PBK, PCBD1, PCBP2, PCDH7, PCF11, PCLAF, PCMTD1, PCNA, PCNP, PCNX4, PCSK1, PCSK7, PDCD4, PDCD5, PDCD6, PDGFA, PDIA3, PDIA6, PDLIM3, PEBP1, PEG10, PER1, PFDN5, PFN1, PGAM1, PGK1, PGLS, PHACTR1, PHACTR4, PHB1, PHB2, PHF19, PHGDH, PHKG1, PHLDA2, PHLDB1, PHPT1, PIAS2, PIGP, PIN1, PIP4K2A, PIP4P2, PIR, PKM, PKMYT1, PLA1A, PLAAT4, PLAT, PLCB4, PLD3, PLEC, PLEKHA5, PLIN2, PLK2, PLK3, PLN, PLP1, PLP2, PLPP2, PLSCR1, PLXDC2, PLXNC1, PMAIP1, PMEL, PML, PMP22, PMVK, PNISR, PNKD, PNN, PNPT1, PNRC1, POGZ, POLD2, POLE4, POLR1D, POLR2A, POLR2E, POLR2G, POLR2I, POLR2J, POLR2K, POLR2L, POMP, PPA1, PPA2, PPDPF, PPIA, PPIB, PPIC, PPM1G, PPM1K, PPP1CA, PPP1CB, PPP1CC, PPP1R10, PPP1R11, PPP1R15A, PPP1R16A, PQBP1, PRAME, PRC1, PRDX1, PRDX2, PRDX3, PRDX4, PRDX5, PRDX6, PRELID1, PRIM1, PRKD3, PRKDC, PRP4K, PRPF38B, PRR11, PRR13, PRRC2A, PRRC2B, PRXL2A, PSMA1, PSMA2, PSMA3, PSMA4, PSMA5, PSMA7, PSMB1, PSMB10, PSMB2, PSMB3, PSMB4, PSMB5, PSMB6, PSMB7, PSMB8, PSMB9, PSMC5, PSMD4, PSMD8, PSMD9, PSME1, PSME2, PSMG1, PSMG2, PSMG3, PTBP1, PTGES3, PTMA, PTMS, PTPRJ, PTPRM, PTRHD1, PTTG1, PTTG1IP, PUF60, PYGL, PYURF, QDPR, QPCT, QPRT, RAB13, RAB1A, RAB2A, RAB32, RAB38, RAB5C, RAB7A, RABAC1, RAC1, RACK1, RAD21, RAD23A, RAD51AP1, RALY, RAMP1, RAN, RANBP1, RARRES2, RASD1, RASGEF1B, RASGRP3, RASSF3, RBBP6, RBBP7, RBCK1, RBIS, RBM23, RBM25, RBM26, RBM3, RBM39, RBM5, RBM6, RBP7, RBX1, REV3L, REXO2, RFC2, RGS10, RGS12, RGS2, RGS20, RHEB, RHOA, RHOB, RHOBTB3, RHOC, RHOT2, RIGI, RIMS2, RNASEH2C, RNF114, RNF213, RNF5, RNF7, RNMT, ROMO1, ROPN1, ROPN1B, RPA3, RPL10, RPL10A, RPL11, RPL12, RPL13, RPL13A, RPL14, RPL15, RPL17, RPL18, RPL18A, RPL19, RPL21, RPL22, RPL22L1, RPL23, RPL23A, RPL24, RPL26, RPL26L1, RPL27, RPL27A, RPL28, RPL29, RPL3, RPL30, RPL31, RPL32, RPL34, RPL35, RPL35A, RPL36, RPL36A, RPL36AL, RPL37, RPL37A, RPL38, RPL39, RPL4, RPL41, RPL5, RPL6, RPL7, RPL7A, RPL8, RPL9, RPLP0, RPLP1, RPLP2, RPS10, RPS11, RPS12, RPS13, RPS14, RPS15, RPS15A, RPS16, RPS17, RPS18, RPS19, RPS19BP1, RPS2, RPS20, RPS21, RPS23, RPS24, RPS25, RPS26, RPS27, RPS27A, RPS28, RPS29, RPS3, RPS3A, RPS4X, RPS4Y1, RPS5, RPS6, RPS7, RPS8, RPS9, RPSA, RRBP1, RRM1, RRM2, RSAD2, RSL1D1, RSL24D1, RSRP1, RTCB, RTF2, RTP4, RTRAF, RTTN, RUVBL2, RWDD1, S100A1, S100A10, S100A11, S100A13, S100A4, S100A6, S100B, SAE1, SAMD9, SAMD9L, SAMHD1, SAMM50, SAR1A, SARAF, SAT1, SAT2, SBDS, SCAND1, SCIN, SCPEP1, SCRG1, SDCBP, SDHB, SDHC, SDHD, SEC11A, SEC11C, SEC22B, SEC31A, SEC61G, SEC62, SELENOF, SELENOH, SELENOK, SELENOM, SELENOW, SEMA6A, SEPTIN7, SERBP1, SERPINE2, SERPINF1, SERPING1, SERTAD1, SET, SF1, SF3B1, SF3B5, SF3B6, SFPQ, SGCD, SGK1, SH3BGRL, SH3BGRL3, SH3GLB1, SH3PXD2A, SHFL, SHISA5, SIAH1, SIGIRR, SIVA1, SKA2, SKP1, SLC15A3, SLC20A1, SLC25A3, SLC25A37, SLC25A5, SLC25A6, SLC38A2, SLC39A1, SLC5A3, SLC6A8, SLC7A5, SLC7A8, SLFN5, SLIRP, SLX9, SMAGP, SMC1A, SMC2, SMC3, SMC4, SMDT1, SMG1, SMIM19, SMIM20, SMIM26, SMIM30, SMS, SNCA, SNF8, SNRNP25, SNRNP70, SNRPA, SNRPB, SNRPC, SNRPD1, SNRPD2, SNRPD3, SNRPE, SNRPF, SNRPG, SNRPN, SNU13, SNX3, SNX6, SOD1, SON, SOX10, SOX4, SOX6, SP100, SP110, SPAG9, SPARC, SPATS2L, SPC24, SPC25, SPCS1, SPCS2, SPCS3, SPG21, SPG7, SPON2, SPP1, SPTAN1, SPTBN1, SQLE, SQSTM1, SRD5A3, SREK1, SRI, SRP14, SRP9, SRSF1, SRSF10, SRSF11, SRSF2, SRSF5, SRSF6, SRSF7, SRSF9, SSBP1, SSR2, SSR3, SSR4, SSRP1, SSU72, ST13, ST3GAL1, ST3GAL4, STAT1, STAT2, STAT3, STK32A, STK4, STMN1, STOM, STOML2, STRAP, STXBP6, SUB1, SUCLG1, SUMF2, SUMO2, SUMO3, SUPT4H1, SVIP, SYNC, SYNE2, SYPL1, TACC3, TAGLN2, TALDO1, TAP1, TAP2, TAPBP, TATDN1, TAX1BP3, TBC1D16, TBC1D7, TBCA, TCEA1, TCEAL8, TCF25, TEAD1, TFAP2A, TFAP2C, TFPI2, TGFBI, TIMM10, TIMM13, TIMM17A, TIMM8B, TIMM9, TIMP1, TIMP2, TK1, TKT, TLE4, TLE5, TMBIM4, TMBIM6, TMCO1, TMED1, TMED10, TMED2, TMED3, TMED9, TMEM106C, TMEM126A, TMEM140, TMEM141, TMEM147, TMEM14B, TMEM14C, TMEM179B, TMEM205, TMEM219, TMEM230, TMEM256, TMEM258, TMEM50A, TMEM59, TMEM60, TMEM97, TMPO, TMSB10, TMSB4X, TNFRSF14, TNRC6B, TOB1, TOMM20, TOMM22, TOMM7, TOP2A, TOR1AIP2, TP53, TPI1, TPM3, TPM4, TPP1, TPRKB, TPT1, TPX2, TRA2A, TRA2B, TRAM1, TRAPPC2L, TRIB1, TRIM22, TRIM25, TRIM28, TRIM56, TRIM69, TRIR, TRMT112, TROAP, TRPM1, TSC22D3, TSG101, TSPAN10, TSPO, TSPYL2, TTC14, TUBA1A, TUBA1B, TUBA1C, TUBB, TUBB6, TUBG1, TUFM, TXN, TXNL1, TXNL4A, TYMP, TYMS, TYR, TYROBP, TYRP1, UBA52, UBB, UBC, UBE2C, UBE2D2, UBE2D3, UBE2G2, UBE2I, UBE2L3, UBE2L6, UBE2S, UBE2T, UBR5, UBXN1, UFC1, UFD1, ULK4, UNC93B1, UPF2, UQCC2, UQCR10, UQCR11, UQCRB, UQCRC2, UQCRFS1, UQCRH, UQCRQ, URM1, USP1, USP18, UXT, VAMP2, VAMP5, VAMP8, VDAC1, VDAC2, VDAC3, VGF, VIM, VKORC1, VMP1, VPS28, VPS29, VPS53, VRK1, VTI1B, WARS1, WASHC4, WDFY1, WDR26, WDR83OS, WEE1, WFDC1, WSB1, WTAP, XAF1, XRCC5, XRN2, YBX1, YBX3, YIPF3, YME1L1, YWHAB, YWHAE, YWHAQ, ZBED11, ZBTB20, ZC3H13, ZC3HAV1, ZCRB1, ZDHHC12, ZDHHC4, ZEB2, ZFAND1, ZFAND5, ZFP36, ZFP36L1, ZFP36L2, ZFTRAF1, ZFYVE16, ZKSCAN1, ZMAT2, ZMYM2, ZNF106, ZNF207, ZNF428, ZNF451, ZNF518A, ZNF593, ZNF704, ZNF706, ZNFX1, ZNHIT1, ZNHIT3, ZWINT
Column: iovs-66-14-37_s002.xlsx-Table_S3-Unnamed_6

Genes (1830): A2M, AAK1, ABCA1, ABHD12, ABHD5, ABL2, ABRACL, ACAA1, ACAP1, ACAP2, ACER3, ACOT9, ACP5, ACSL1, ACTB, ACTG1, ACTR2, ACTR3, ADA2, ADAM9, ADAMDEC1, ADAP2, ADAR, ADGRE5, ADI1, ADIPOR1, ADISSP, ADORA3, ADPGK, AEBP1, AFF4, AGO2, AHNAK, AHR, AIF1, AKAP13, AKAP9, AKR1A1, AKR1B1, ALDH1A1, ALDH2, ALKBH7, ALOX5, ALOX5AP, ANAPC16, ANKH, ANKRD11, ANKRD12, ANKRD28, ANKRD44, ANP32A, ANP32B, ANPEP, ANXA1, ANXA6, ANXA7, AOAH, AP1B1, AP1S2, AP2A2, AP2S1, APBB1IP, APLP2, APOBEC3A, APOC1, APOE, APOL6, APP, APRT, AREG, ARF5, ARF6, ARGLU1, ARHGAP18, ARHGAP30, ARHGAP4, ARHGAP5, ARHGDIB, ARID1B, ARID4B, ARID5A, ARID5B, ARL2, ARL4A, ARL4C, ARL5B, ARL6IP1, ARL6IP4, ARL6IP5, ARL8A, ARL8B, ARLN, ARPC1A, ARPC1B, ARPC2, ARPC3, ARPC4, ARPC5, ARRB2, ARRDC3, ASAH1, ASGR1, ATF3, ATF4, ATF5, ATF6, ATG3, ATOX1, ATP13A3, ATP1A1, ATP1B1, ATP1B3, ATP2A2, ATP2B1, ATP5F1A, ATP5F1B, ATP5F1C, ATP5F1E, ATP5IF1, ATP5MC1, ATP5MC2, ATP5MC3, ATP5ME, ATP5MF, ATP5MG, ATP5MJ, ATP5MK, ATP5PB, ATP5PD, ATP5PO, ATP6AP1, ATP6AP2, ATP6V0B, ATP6V0D1, ATP6V0E1, ATP6V1A, ATP6V1B2, ATP6V1D, ATP6V1F, ATRAID, AVPI1, AXL, B2M, B4GALT1, BABAM1, BACE2, BACH1, BAG1, BANK1, BASP1, BAZ1A, BCAP31, BCAS2, BCL2A1, BDP1, BEX3, BHLHE40, BID, BIRC3, BIRC7, BLOC1S1, BLOC1S2, BLVRA, BLVRB, BMP2K, BNC2, BNIP3L, BRD2, BRK1, BSG, BST2, BTF3, BTF3L4, BTG1, BTG2, BUB3, BUD23, BZW1, C19orf38, C19orf53, C1QA, C1QB, C1QC, C1orf162, C1orf54, C1orf56, C2, C3AR1, C5AR1, C6orf62, C9orf72, CAB39, CABLES1, CALD1, CALHM6, CALM1, CALM2, CALM3, CALR, CANX, CAP1, CAPG, CAPZA1, CAPZA2, CAPZB, CARD16, CASP1, CASP4, CAST, CCDC88A, CCL18, CCL2, CCL20, CCL3, CCL3L1, CCL4, CCL4L2, CCL8, CCN1, CCNG1, CCNH, CCNI, CCNL1, CCNL2, CCR1, CCR7, CCRL2, CCT3, CCT8, CD14, CD163, CD163L1, CD164, CD1C, CD1D, CD1E, CD209, CD300A, CD300E, CD302, CD36, CD37, CD4, CD40, CD44, CD47, CD48, CD52, CD53, CD55, CD59, CD63, CD68, CD69, CD74, CD79A, CD81, CD83, CD84, CD86, CD9, CD93, CDC26, CDC37, CDC42, CDC42SE1, CDC42SE2, CDK2, CDK4, CDKN1A, CEBPB, CEBPD, CELF1, CELF2, CENPX, CFD, CFL1, CFLAR, CFP, CH25H, CHCHD1, CHCHD10, CHCHD2, CHCHD6, CHD1, CHD3, CHD7, CHMP1B, CHMP3, CHMP4B, CHMP5, CHP1, CIAO2A, CIAO2B, CIB1, CIRBP, CISD3, CITED1, CITED2, CKLF, CKS2, CLCN7, CLEC10A, CLEC12A, CLEC2B, CLEC2D, CLEC4A, CLEC4E, CLEC7A, CLECL1, CLIC1, CLIP1, CLN8, CLTA, CLTB, CLTC, CMIP, CMKLR1, CMTM6, CMTM7, CNIH4, CNN2, CNPY2, CNPY3, COA3, COA4, COA6, COLGALT1, COMMD3, COMMD6, COPE, COPS9, COPZ1, CORO1A, CORO1B, COTL1, COX14, COX17, COX20, COX4I1, COX5A, COX6A1, COX6B1, COX6C, COX7A2, COX7A2L, COX7B, COX7C, COXFA4, COXFA4L3, CPEB2, CPEB4, CPM, CPNE1, CPPED1, CPVL, CREBRF, CREG1, CREM, CRIP1, CRTAC1, CRTAP, CRYAB, CRYBG1, CRYL1, CSDE1, CSF1R, CSF2RA, CSF3R, CSK, CSNK1A1, CSNK1D, CSNK2B, CSRNP1, CST3, CST7, CSTA, CSTB, CTNNB1, CTSA, CTSB, CTSC, CTSD, CTSF, CTSH, CTSL, CTSS, CTSZ, CUTA, CXCL1, CXCL10, CXCL12, CXCL16, CXCL2, CXCL3, CXCL8, CXCR4, CYB5D1, CYBA, CYBB, CYC1, CYCS, CYFIP1, CYGB, CYP27A1, CYRIA, CYRIB, CYSTM1, CYTIP, DAB2, DAD1, DAPK1, DAPP1, DAZAP2, DBI, DBNL, DDAH2, DDB1, DDIT3, DDIT4, DDR2, DDT, DDX18, DDX21, DDX27, DDX3X, DDX5, DEK, DENND10, DEPP1, DHRS3, DMAC1, DMKN, DMXL2, DNAJB1, DNAJB11, DNAJB6, DNAJB9, DNAJC15, DNASE1L3, DNASE2, DNPH1, DNTTIP2, DOCK10, DOCK2, DOCK8, DOK2, DPP7, DPY30, DPYSL2, DRAM2, DRAP1, DSE, DUSP1, DUSP10, DUSP2, DUSP23, DUSP4, DYNC1H1, DYNLRB1, DYNLT1, ECH1, EDF1, EEF1A1, EEF1B2, EEF1D, EEF2, EFHD2, EGR1, EGR2, EHD1, EIF1, EIF2A, EIF2S2, EIF3D, EIF3E, EIF3F, EIF3H, EIF3K, EIF3L, EIF3M, EIF4A1, EIF4A2, EIF4A3, EIF4E2, EIF4G2, EIF4H, EIF5A, ELF1, ELL2, ELOB, ELOC, EMB, EMC10, EMC6, EMP1, EMP3, ENG, ENO1, ENY2, EPB41L2, EPB41L3, EPHX1, EPS8, EPSTI1, EREG, ERH, ERP44, ESD, ESF1, ETHE1, ETS2, ETV5, EVI2A, EVI2B, EVL, EXOC3, EXOSC4, EZR, F13A1, FABP3, FABP5, FAM133B, FAM177A1, FAM53C, FARP1, FASTK, FAU, FBL, FBP1, FCER1A, FCER1G, FCGR1A, FCGR2A, FCGR2B, FCGR3A, FCGRT, FCHO2, FCN1, FERMT3, FEZ2, FGL2, FGR, FIBP, FKBP11, FKBP1A, FKBP5, FKBP8, FLNA, FMNL1, FNBP1, FNIP1, FNIP2, FOLR2, FOS, FOSB, FOSL2, FOXO3, FPR1, FPR3, FRMD4A, FRMD4B, FTH1, FTL, FUCA1, FUOM, FUS, FXYD5, FYB1, G0S2, G3BP2, GAA, GABARAP, GABARAPL1, GABARAPL2, GADD45B, GADD45GIP1, GAPDH, GAPDHS, GAPT, GAS6, GASK1B, GATAD1, GATM, GBP1, GBP2, GBP4, GCA, GCH1, GCLC, GDF15, GDI2, GIMAP4, GIT2, GK, GLIPR1, GLIPR2, GLMP, GLRX, GLUL, GM2A, GMFG, GMPR, GNA13, GNAI2, GNAQ, GNAS, GNB2, GNB4, GNG11, GNG5, GNPDA1, GNS, GOLIM4, GPAA1, GPAT3, GPBP1, GPCPD1, GPM6B, GPNMB, GPR143, GPR183, GPR34, GPR65, GPRC5B, GPSM3, GPX3, GPX4, GRB2, GRN, GSN, GSTP1, GTF2H5, GTF3A, GTF3C6, GUK1, GUSB, GYPC, H2AC25, H2AJ, H2AZ2, H3-3A, H3-3B, H4C3, HACD1, HACD4, HACL2, HAVCR2, HBEGF, HCK, HCLS1, HCST, HECTD1, HERPUD1, HES1, HEXA, HEXB, HEXIM1, HIF1A, HIGD2A, HINT1, HIPK2, HLA-A, HLA-B, HLA-C, HLA-DMA, HLA-DMB, HLA-DPA1, HLA-DPB1, HLA-DQA1, HLA-DQA2, HLA-DQB1, HLA-DRA, HLA-DRB1, HLA-DRB5, HLA-E, HLA-F, HMGA1, HMGB2, HMGN1, HMGN3, HMOX1, HNMT, HNRNPA0, HNRNPA1, HNRNPH1, HNRNPL, HNRNPU, HNRNPUL1, HOOK3, HPS4, HSBP1, HSD17B10, HSD17B14, HSP90AA1, HSP90B1, HSPA1A, HSPA1B, HSPA2, HSPA5, HSPB1, HSPB2, HSPD1, HSPE1, HSPH1, HTN1, ICAM1, ICAM3, ID2, ID3, IDH1, IDH2, IDH3G, IDI1, IDO1, IDS, IER2, IER3, IFI16, IFI27, IFI27L2, IFI30, IFI35, IFI44L, IFI6, IFIT1, IFIT2, IFIT3, IFITM1, IFITM2, IFITM3, IFNGR1, IFNGR2, IFRD1, IFT57, IGBP1, IGF1, IGFBP7, IGSF6, IL10, IL10RA, IL16, IL18, IL18BP, IL1B, IL1RN, IL2RA, IL2RG, IL4I1, IL6, IMPDH2, INPP5D, INSIG1, INTS6, IQGAP1, IQGAP2, IRAK3, IRF1, IRF2, IRF2BP2, IRF7, IRF8, IRS2, ISG15, ISG20, ITGAX, ITGB1, ITGB2, ITGB7, ITM2B, ITPR2, ITSN1, IVNS1ABP, JAK1, JAML, JMJD1C, JPT1, JTB, JUN, JUNB, JUND, KCNMA1, KCTD12, KDELR2, KDM6B, KHDRBS1, KIAA0930, KIF1B, KIT, KLF10, KLF2, KLF3, KLF4, KLF6, KMT2C, KMT2E, KPNA2, KPNB1, KYNU, LACC1, LACTB, LAGE3, LAIR1, LAMP1, LAMP2, LAMTOR1, LAMTOR2, LAMTOR4, LAMTOR5, LAP3, LAPTM4A, LAPTM4B, LAPTM5, LASP1, LAT2, LCP1, LCP2, LDHA, LDHB, LDLRAD4, LEPROTL1, LGALS1, LGALS2, LGALS3, LGALS3BP, LGALS9, LGMN, LILRA5, LILRB1, LILRB2, LILRB3, LILRB4, LILRB5, LIMD2, LIMS1, LIPA, LITAF, LMAN2, LMNA, LONP2, LPAR6, LPCAT2, LPXN, LRP1, LRRC75A, LRRFIP1, LSM10, LSM2, LSM3, LSM5, LSM6, LSP1, LST1, LTB, LTC4S, LUC7L3, LY6E, LY86, LY96, LYN, LYRM4, LYST, LYZ, M6PR, MACF1, MACROH2A1, MAF, MAFB, MAFF, MALSU1, MAN1A1, MAP1LC3B, MAP2K1, MAP3K1, MAP3K8, MAPK1IP1L, MARCKS, MAT2A, MBNL1, MCL1, MCOLN1, MCTS1, MCUB, MDH1, MDH2, ME1, MEA1, MED19, MEF2A, MEF2C, MERTK, MET, METRNL, METTL9, MFGE8, MFSD1, MGAT1, MGAT4A, MGLL, MGST3, MICOS10, MICOS13, MIDN, MIF, MITF, MKNK1, MLANA, MLPH, MMP9, MNDA, MOB1A, MOB3A, MORF4L1, MPC1, MPC2, MPEG1, MRC1, MRPL12, MRPL13, MRPL15, MRPL18, MRPL20, MRPL21, MRPL27, MRPL33, MRPL36, MRPL41, MRPL44, MRPL51, MRPL52, MRPL57, MRPS16, MRPS18B, MRPS18C, MRPS21, MRPS25, MRPS33, MS4A1, MS4A4A, MS4A6A, MS4A7, MSI2, MSN, MSR1, MT-ATP6, MT-CO1, MT-CO2, MT-CO3, MT-CYB, MT-ND1, MT-ND2, MT-ND3, MT-ND4, MT-ND4L, MT-ND5, MT-ND6, MT1X, MT2A, MTHFD2, MTLN, MTPN, MX1, MX2, MXD1, MXI1, MYADM, MYC, MYCBP2, MYD88, MYL12A, MYL12B, MYL6, MYO10, MYO1C, MYO1G, MYO5A, MYO9B, MZT2A, MZT2B, N4BP2L2, NAA20, NAA38, NABP1, NACA, NAGA, NAGK, NAIP, NAMPT, NAP1L1, NAPA, NARS1, NBEAL1, NCF1, NCF2, NCF4, NCKAP1L, NCOA4, NCOR1, NDFIP1, NDRG2, NDUFA1, NDUFA11, NDUFA13, NDUFA2, NDUFA3, NDUFA6, NDUFA7, NDUFA8, NDUFA9, NDUFAB1, NDUFAF3, NDUFAF8, NDUFB1, NDUFB10, NDUFB11, NDUFB2, NDUFB3, NDUFB4, NDUFB6, NDUFB7, NDUFB8, NDUFB9, NDUFC1, NDUFS3, NDUFS4, NDUFS5, NDUFV1, NDUFV2, NECAP2, NEDD8, NENF, NFE2L2, NFKB1, NFKBIA, NFKBID, NFKBIZ, NHP2, NICOL1, NIN, NINJ1, NKTR, NLRP3, NME1, NME4, NMI, NOL7, NOP10, NOP53, NOP56, NPC2, NPL, NPM1, NPM3, NR1H2, NR3C1, NR4A1, NR4A2, NR4A3, NRP1, NRP2, NSG1, NT5DC3, NUCKS1, NUDT1, NUFIP2, NUPR1, OAS1, OAZ1, OAZ2, OFD1, OGFRL1, OLR1, ORAI2, ORMDL2, OSBPL8, OSM, OST4, OSTF1, OTOA, OTUD1, OTULINL, P2RX7, PABPC1, PABPC4, PAG1, PAIP2, PAK1, PAK2, PARK7, PARL, PARP1, PARP14, PARVG, PAX3, PCBD1, PCBP1, PCSK7, PDCD10, PDCD6, PDE4B, PDIA4, PDIA6, PDK4, PEA15, PEBP1, PECAM1, PELI1, PEPD, PET100, PFDN4, PFDN5, PFKFB3, PFN1, PGAM1, PGK1, PGLS, PHACTR1, PHB1, PHKG1, PHLDA1, PHPT1, PICALM, PIGP, PIK3AP1, PIK3C2A, PILRA, PIM2, PIM3, PIR, PKIB, PKM, PLA2G7, PLAAT4, PLAC8, PLAU, PLAUR, PLD3, PLD4, PLEK, PLEKHA2, PLEKHA5, PLEKHB2, PLEKHO1, PLIN2, PLK3, PLOD3, PLP2, PLSCR1, PLTP, PLXDC2, PLXNC1, PLXND1, PMAIP1, PMEL, PMP22, PMVK, PNISR, PNKD, PNN, PNPLA8, PNRC1, POLR1D, POLR1F, POLR2F, POLR2G, POLR2I, POLR2J, POLR2K, POLR2L, POMP, POR, POU2F2, PPA1, PPDPF, PPIB, PPIF, PPP1CA, PPP1CB, PPP1R15A, PPP1R15B, PPP1R18, PPP1R2, PPP4C, PPT1, PRAME, PRCP, PRDM1, PRDM2, PRDX1, PRDX2, PRDX3, PRDX4, PRDX5, PRDX6, PRELID1, PREX1, PRKAG2, PRKCB, PRKDC, PRMT9, PRNP, PRP4K, PRR13, PRRC2C, PRXL2A, PSAP, PSMA2, PSMA4, PSMA5, PSMB1, PSMB10, PSMB3, PSMB4, PSMB5, PSMB7, PSMB8, PSMB9, PSMD8, PSME1, PSME2, PTBP3, PTGER4, PTGS2, PTMA, PTP4A2, PTPN1, PTPN6, PTPRC, PTPRE, PTRHD1, PUF60, PYCARD, PYGL, PYURF, QKI, QPCT, QPRT, RAB11FIP1, RAB13, RAB20, RAB2A, RAB31, RAB32, RAB38, RAB5A, RAB5C, RAB5IF, RAB8A, RABGAP1L, RAC1, RAC2, RACK1, RALGDS, RAMP1, RAN, RANBP2, RAP1A, RAP1B, RAP2B, RASGEF1B, RASGRP2, RASGRP3, RASSF4, RASSF5, RB1, RBIS, RBM3, RBM39, RBM47, RBM8A, RBMS1, RBMX, RBP7, RBPJ, RCAN1, RCSD1, REEP5, REL, RENBP, RER1, RETN, REX1BD, REXO2, RGCC, RGL1, RGS1, RGS10, RGS12, RGS19, RGS2, RGS20, RHOA, RHOB, RHOBTB3, RHOC, RHOF, RHOG, RHOH, RILPL2, RIPK2, RIPOR2, RNASE1, RNASE6, RNASEH2C, RNASET2, RNF114, RNF13, RNF130, RNF139, RNF144B, RNF149, RNF181, RNF213, ROCK1, ROMO1, RPA3, RPL10, RPL10A, RPL11, RPL12, RPL13, RPL13A, RPL14, RPL15, RPL17, RPL18, RPL18A, RPL19, RPL21, RPL22, RPL22L1, RPL23, RPL23A, RPL24, RPL26, RPL27, RPL27A, RPL28, RPL29, RPL3, RPL30, RPL31, RPL32, RPL34, RPL35, RPL35A, RPL36, RPL36A, RPL36AL, RPL37, RPL37A, RPL38, RPL39, RPL4, RPL41, RPL5, RPL6, RPL7, RPL7A, RPL8, RPL9, RPLP0, RPLP1, RPLP2, RPN2, RPS10, RPS11, RPS12, RPS13, RPS14, RPS15, RPS15A, RPS16, RPS17, RPS18, RPS19, RPS19BP1, RPS2, RPS20, RPS21, RPS23, RPS24, RPS25, RPS26, RPS27, RPS27A, RPS27L, RPS28, RPS29, RPS3, RPS3A, RPS4X, RPS5, RPS6, RPS7, RPS8, RPS9, RPSA, RSL1D1, RSL24D1, RSRP1, RSU1, RTF2, RTN3, RTN4, RTTN, RUNX1, S100A1, S100A10, S100A11, S100A12, S100A13, S100A4, S100A6, S100A8, S100A9, S100B, SAMD9, SAMD9L, SAMHD1, SAMSN1, SAP18, SARAF, SASH1, SAT1, SCAF11, SCARB2, SCD, SCIMP, SCP2, SCPEP1, SDC3, SDCBP, SDF2L1, SDHC, SDS, SEC11A, SEC11C, SEC14L1, SEC61B, SEC61G, SELENOF, SELENOH, SELENOK, SELENOP, SELENOT, SELENOW, SELL, SEM1, SEPTIN6, SEPTIN7, SERF2, SERINC1, SERP1, SERPINA1, SERPINB1, SERPINB6, SERPINB8, SERPINB9, SERPINE2, SERPINF1, SERPING1, SERTAD1, SF1, SF3B5, SF3B6, SFPQ, SFT2D1, SFT2D2, SGCD, SGK1, SGK3, SGMS1, SGPL1, SH2B3, SH3BGRL, SH3BGRL3, SH3BP5, SH3GLB1, SH3KBP1, SH3PXD2A, SHFL, SHKBP1, SIGIRR, SIGLEC1, SIVA1, SKAP2, SKIL, SKP1, SLA, SLAMF7, SLAMF8, SLC11A1, SLC15A3, SLC16A3, SLC18B1, SLC1A3, SLC25A19, SLC25A3, SLC25A37, SLC25A39, SLC25A5, SLC25A6, SLC2A3, SLC31A2, SLC38A6, SLC3A2, SLC40A1, SLC43A2, SLC4A7, SLC7A5, SLC7A7, SLC7A8, SLC8A1, SLCO2B1, SLIRP, SLX9, SMAP2, SMCHD1, SMCO4, SMDT1, SMIM14, SMIM20, SMIM26, SMIM30, SMPDL3A, SMS, SNAP23, SNRPB2, SNRPC, SNRPD1, SNRPD2, SNRPE, SNRPG, SNU13, SNX10, SNX17, SNX2, SNX3, SNX6, SNX9, SOAT1, SOCS3, SOCS6, SOD1, SOD2, SON, SOS1, SOX6, SP110, SPAG7, SPCS1, SPCS2, SPCS3, SPG21, SPI1, SPIB, SPINT2, SPN, SPP1, SPRED1, SPTBN1, SQOR, SRGAP2B, SRGN, SRI, SRP9, SRRM2, SRSF1, SRSF2, SRSF5, SRSF6, SRSF7, SRSF9, SSB, SSBP1, SSR1, SSR3, SSR4, SSU72, ST13, ST3GAL1, ST3GAL4, ST8SIA4, STAB1, STARD3NL, STAT1, STAT3, STAU1, STK17A, STK17B, STK32A, STK4, STMN1, STMP1, STOM, STRAP, STX11, STX12, STX4, STX7, STXBP2, SUB1, SUCLG1, SULF2, SUMO1, SUMO2, SUMO3, SUPT4H1, SUSD6, SYAP1, SYK, SYNE2, SYNGR2, SYPL1, TACC1, TAF1D, TAGAP, TAGLN2, TALDO1, TANK, TAOK3, TAP1, TAPBP, TATDN1, TBC1D10C, TBC1D16, TBC1D7, TBC1D9, TBCA, TBXAS1, TCEAL4, TCEAL8, TCEAL9, TCF4, TCIRG1, TCN2, TENT2, TERF2IP, TES, TFDP2, TFPT, TFRC, TGFB1, TGFBI, TGFBR1, TGFBR2, TGIF1, TGOLN2, THAP2, THBD, THBS1, THEMIS2, TIMM13, TIMM17A, TIMM8B, TIMP1, TIMP2, TIPARP, TKT, TLN1, TLR4, TM9SF3, TMBIM4, TMBIM6, TMED2, TMEM107, TMEM123, TMEM141, TMEM147, TMEM167A, TMEM176A, TMEM176B, TMEM219, TMEM230, TMEM256, TMEM258, TMEM37, TMEM59, TMEM9B, TMIGD3, TMSB10, TMSB4X, TMX1, TNF, TNFAIP2, TNFAIP3, TNFAIP8, TNFRSF14, TNFRSF1A, TNFRSF1B, TNFSF10, TNFSF13B, TOMM22, TOMM7, TPI1, TPM3, TPM4, TPP1, TPT1, TRA2B, TRABD, TRAF3IP3, TRAPPC1, TRAPPC3, TREM1, TREM2, TRIM22, TRIR, TRMT112, TRPM1, TSC22D3, TSPAN10, TSPAN3, TSPAN4, TSPO, TSPYL2, TTC14, TTC3, TTYH3, TUBA1A, TUBA1B, TUBA1C, TUBA4A, TUBB, TUBB4B, TUBB6, TWF2, TXNIP, TYMP, TYR, TYROBP, TYRP1, UBA52, UBB, UBE2D1, UBE2D2, UBE2E1, UBE2E2, UBE2F, UBE2I, UBE2J1, UBE2L3, UBE2L6, UBE2N, UBE2W, UBL5, UBQLN1, UBXN1, UCP2, UFC1, UNC93B1, UPF2, UPP1, UQCC2, UQCC5, UQCR10, UQCR11, UQCRB, UQCRFS1, UQCRH, UQCRQ, USP15, USP3, USP36, UTRN, UXT, VAMP3, VAMP5, VAMP8, VAPA, VASP, VAT1, VBP1, VCAN, VDAC2, VDR, VEGFA, VIM, VKORC1, VMA21, VMO1, VMP1, VOPP1, VPS13C, VPS28, VPS35, VPS37B, VPS53, VSIG4, VSIR, VTI1B, WAC, WARS1, WAS, WASF2, WDR45B, WIPF1, WSB1, WTAP, WWP1, XBP1, XRCC5, YBX1, YBX3, YME1L1, YPEL5, YWHAB, YWHAE, YWHAH, YWHAZ, ZBTB10, ZC3H12A, ZC3HAV1, ZCRB1, ZEB2, ZFAND1, ZFAND5, ZFHX3, ZFP36, ZFP36L1, ZFP36L2, ZFYVE16, ZKSCAN1, ZNF106, ZNF24, ZNF267, ZNF331, ZNF593, ZNF704
Column: iovs-66-14-37_s002.xlsx-Table_S6-Unnamed_6

Paper: PMC12633778
